Paper: PMC9778234
Gene lists read by software from the paper's tables and supplementary files (Rummagene). Names were converted to human gene symbols, whatever the organism studied; row order is not kept.

Column: genes-13-02416.pdf-1-GENE
Genes (5): SYT4, GABRG2, CHGA, SLC6A17, NEUROG2
